Paper: PMC9275048
Source: Rummagene, which extracts columns of genes from supplementary tables. Genes are given as human symbols even where the study used another organism, and not in the table's order.

Column: 13075_2022_2803_MOESM2_ESM.xlsx-Table_S1_lympho-myeloid-Gene_A
Caption: The lympho-myeloid network contained LM2, an antigen processing and presentation cluster (Fig. **1**)  Additional file 2. Supplementary tables S1-5
Genes (54): CXCL1, KRAS, FYN, GRK2, PRKACB, CCL4, GZMB, THBS2, ATF2, PPP2R2A, CD28, DAPP1, GNAI2, ZAP70, MAP3K1, GNB1, ERO1B, TNXB, NCF2, TRAF2, MAPK13, DUSP6, CCR7, CD247, DUSP3, NCF4, PTPN7, CTSW, COL6A3, NECTIN2, CCL19, TAB3, GRK5, LYN, COL1A2, TAB1, RXRA, BMPR2, BLNK, CXCL12, CYBB, ITGA4, DUSP5, CD86, COL1A1, PPP2R5E, TNC, HLA-B, CCL2, GNB4, TCF7, LPAR5, MAP3K5, ACVR1

Column: 13075_2022_2803_MOESM2_ESM.xlsx-Table_S1_lympho-myeloid-Gene_B
Caption: The lympho-myeloid network contained LM2, an antigen processing and presentation cluster (Fig. **1**)  Additional file 2. Supplementary tables S1-5
Genes (37): FOXO1, CRKL, PLCG2, ITGB7, ITGA4, CD8A, BCL2, GNAI3, TIGIT, PIK3CD, CD79A, PIK3R5, CD247, MAPK8, LCP2, RAC1, MAPK13, AXIN1, SNAI2, PDIA4, PIK3R1, DAPP1, CASP8, CD79B, CCR2, ELK4, CCR5, CXCR4, SYK, P4HB, LAT, CD28, GK, CCR7, TXNDC5, LMNB1, BIRC2

Column: 13075_2022_2803_MOESM2_ESM.xlsx-Table_S2_diffuse-myeloid-Gene_A
Caption: The lympho-myeloid network contained LM2, an antigen processing and presentation cluster (Fig. **1**)  Additional file 2. Supplementary tables S1-5
Genes (6): LAMB1, RPTOR, PPP2CA, LAMA4, TNC, PPARG

Column: 13075_2022_2803_MOESM2_ESM.xlsx-Table_S2_diffuse-myeloid-Gene_B
Caption: The lympho-myeloid network contained LM2, an antigen processing and presentation cluster (Fig. **1**)  Additional file 2. Supplementary tables S1-5
Genes (6): PPARG, ITGB3, SLC27A1, PPP1R1A, ACSL3, ACSL1

Column: 13075_2022_2803_MOESM2_ESM.xlsx-Table_S3_pauci-immune_fibroid-Gene_A
Caption: The lympho-myeloid network contained LM2, an antigen processing and presentation cluster (Fig. **1**)  Additional file 2. Supplementary tables S1-5
Genes (27): LAMA4, KDR, IRS2, FZD10, LAMB1, SFRP4, PGF, THBS1, COL1A1, FGF2, MASP1, TGFB2, PPP1CC, COL6A3, MET, WNT11, DLL4, WNT5B, COL1A2, COL4A1, IL17D, LAMA3, COL4A2, TNC, SFRP1, SFRP2, CHAD

Column: 13075_2022_2803_MOESM2_ESM.xlsx-Table_S3_pauci-immune_fibroid-Gene_B
Caption: The lympho-myeloid network contained LM2, an antigen processing and presentation cluster (Fig. **1**)  Additional file 2. Supplementary tables S1-5
Genes (25): NOTCH2, FZD7, PLN, ITGB1, DVL2, WNT11, SMAD3, ITGB8, LRP6, ITGA10, MET, PIK3R5, FZD8, CSF2RB, EPHA2, FZD4, IL2RG, SHC2, C4B, DVL3, FZD10, ITGAV, ITGB4, ITGA3, TGFBR2

Column: 13075_2022_2803_MOESM2_ESM.xlsx-Table_S5_poor_responders-Gene_A
Caption: The lympho-myeloid network contained LM2, an antigen processing and presentation cluster (Fig. **1**)  Additional file 2. Supplementary tables S1-5
Genes (13): CXCL1, AKT3, PIK3R1, CALM3, GPER1, CAMK1, CCL5, CAMK2D, PPP2R3B, MAPK3, TBKBP1, CXCR5, PIK3CD

Column: 13075_2022_2803_MOESM2_ESM.xlsx-Table_S5_poor_responders-Gene_B
Caption: The lympho-myeloid network contained LM2, an antigen processing and presentation cluster (Fig. **1**)  Additional file 2. Supplementary tables S1-5
Genes (9): AKT2, IKBKG, CXCR5, AKT1, GNAI3, NOS3, CXCR4, ATP1B1, GNAS
